Paper: PMC6309261
Gene lists read by software from the paper's tables and supplementary files (Rummagene). Names were converted to human gene symbols, whatever the organism studied; row order is not kept.

Column: v1.xml-Table_1-Gene
Genes (35): ALMS1 APTX ASCC3 BRCA1 CHD7 DIDO1 DLK1 DMC1 EXO1 FSHB HELB IGSF1 INHBA INO80 KDM4C LAMB2 LEPR LIN28B MCM8 MKRN3 MSH5 MSH6 PRIM1 PRKAG1 SIRT3 SLCO4A1 SMARCAD1 STARD4 TACR3 TLK1 TNRC6A TRIM66 UIMC1 ZBTB35 ZNF654
